Gene lists read by software from the paper's tables and supplementary files (Rummagene). Names were converted to human gene symbols, whatever the organism studied; row order is not kept.

Genes (5): IL6, IL10, CXCL10, CCL2, CXCL9
Column: 41591_2006_Article_BFnm1477.nxml--Unnamed_0
Caption: chemokine profile that was measured in peripheral blood of the individuals in this study (**Table 3**)  Levels of chemokines and cytokines in the peripheral bloodIP-10MCP-1MIGIL-8IL-10IL-6IFN-γ

Paper: PMC4333202
